Paper: PMC12595641 (part 1 of 3)
Gene lists read by software from the paper's tables and supplementary files (Rummagene). Names were converted to human gene symbols, whatever the organism studied; row order is not kept.

Column: 12967_2025_7291_MOESM1_ESM.xlsx-Supplementary_Data_1-Unnamed_14
Genes (2137): AANAT, ABAT, ABCA3, ABCA5, ABCB10, ABCB6, ABHD12, ABHD15, ABHD17A, ABR, ABRACL, ABT1, ACAP3, ACBD5, ACBD6, ACCS, ACE, ACHE, ACOT6, ACOX1, ACP6, ACSM6, ACTB, ACTG1, ACTR1B, ADAM17, ADAM22, ADAP1, ADAP2, ADAR, ADAT2, ADCK5, ADGRB1, ADGRL1, ADM, ADNP, ADORA2B, ADPGK, ADPRS, ADRB1, ADSL, ADSS2, AFG3L2, AFMID, AGAP1, AGGF1, AGPAT2, AGPAT5, AGRN, AHNAK, AHR, AIFM3, AJM1, AJUBA, AK2, AK4, AK7, AKAP1, AKAP10, AKAP12, AKAP8, AKR1B1, AKR1E2, AKTIP, ALDH18A1, ALDH1A3, ALDOA, ALDOC, ALG14, ALG9, ALKBH5, ALMS1, ALOX12B, ALOX5AP, ALYREF, AMER3, AMOTL2, AMZ2, ANAPC16, ANG, ANGEL1, ANGPTL4, ANKRD10, ANKRD12, ANKRD28, ANKRD36B, ANKRD37, ANKRD46, ANKRD9, ANKZF1, ANP32A, ANTKMT, ANXA4, AP1M1, AP3M2, AP4E1, APEH, APOLD1, APPL1, APRT, AQP3, ARC, ARF6, ARFGAP3, ARFRP1, ARHGAP12, ARHGAP29, ARHGAP44, ARHGAP45, ARHGEF12, ARHGEF16, ARHGEF17, ARHGEF37, ARHGEF4, ARHGEF7, ARID1B, ARID2, ARID3A, ARID5A, ARK2C, ARL16, ARL4A, ARL6IP4, ARLN, ARMH3, ARPC1B, ARRDC1, ARSG, ASAP2, ASCC3, ASH1L, ASPSCR1, ASXL1, ATAD2, ATAD3A, ATF1, ATF3, ATG10, ATG4D, ATP11A, ATP13A2, ATP5PO, ATP6V0B, ATP8B3, ATRAID, ATRN, ATXN1, ATXN2, ATXN2L, ATXN7L3, AVL9, AXL, AZIN1, B3GNT2, B3GNT4, B4GALT7, B9D1, BACH1, BACH2, BAG3, BAIAP2, BAIAP2L1, BANP, BATF3, BBX, BCAP29, BCKDK, BCL2L11, BCL3, BCOR, BDH1, BEGAIN, BEST4, BET1L, BHLHE41, BICD1, BIRC3, BIRC6, BLOC1S4, BLOC1S6, BLTP2, BMI1, BNIP3, BNIP3L, BOC, BOD1, BPTF, BRK1, BRPF1, BRSK2, BRWD1, BTAF1, BTF3, BUD23, C11orf24, C11orf68, C17orf58, C17orf67, C1GALT1, C1GALT1C1, C1QTNF3, C1QTNF8, C1orf116, C1orf198, C1orf21, C22orf39, C2CD2, C2CD3, C2CD4B, C2CD5, C8orf58, C8orf82, C9orf40, C9orf50, CA12, CA2, CABIN1, CACHD1, CACNA1A, CACNA1C, CACNA1H, CACNA2D4, CALCB, CALCOCO1, CALM1, CAMK2N1, CAMK4, CAND1, CAPN12, CAPN7, CAPRIN1, CARS2, CASC3, CASKIN1, CASP9, CASZ1, CATSPERD, CAV1, CAV2, CAVIN3, CBLN1, CBX4, CBX5, CBX8, CBY3, CCDC102A, CCDC107, CCDC110, CCDC138, CCDC150, CCDC40, CCDC71L, CCDC86, CCDC97, CCN2, CCNB2, CCNE2, CCNG2, CCNP, CCR10, CCSAP, CCSER1, CD320, CDC16, CDC42BPA, CDC42BPB, CDC42BPG, CDC73, CDCA7L, CDH1, CDK10, CDK13, CDK19, CDK2AP2, CDK4, CDK5R1, CDK8, CDKN1A, CDKN1C, CDKN2C, CDNF, CDS1, CDT1, CEBPZOS, CELSR2, CELSR3, CEMIP2, CENPX, CEP135, CEP164, CEP350, CERK, CFAP126, CFAP251, CFAP410, CFAP68, CFD, CFDP1, CGGBP1, CHAMP1, CHCHD6, CHD7, CHD9, CHDH, CHLSN, CHMP2A, CHPF, CHPT1, CHRAC1, CHRM4, CHRNA9, CHST15, CHST3, CHSY1, CHSY3, CIB2, CIC, CILP2, CIPC, CISD2, CITED2, CKAP2L, CLCC1, CLDN14, CLDN23, CLDN3, CLDN9, CLGN, CLK2, CLK3, CLN5, CLN6, CLN8, CLPB, CLPP, CLPX, CLTC, CMPK2, CMTM3, CMTM7, CNIH1, CNIH4, CNNM2, CNOT10, CNOT2, CNOT4, CNOT8, CNPPD1, COA6, COA7, COBLL1, COG1, COG6, COIL, COL16A1, COL6A1, COMMD5, COMTD1, COPA, COPS9, COQ7, COQ9, CORO2A, COX15, COX20, COX5A, COX8C, CPEB2, CPEB3, CPOX, CPPED1, CPT1A, CR2, CRABP2, CRACR2A, CREBL2, CREBZF, CREG2, CRELD2, CRIP2, CRKL, CRLF3, CRLS1, CROCC, CSMD3, CSRNP1, CSRNP2, CSRP2, CTBP2, CTCF, CTDP1, CTDSP1, CTDSPL2, CTIF, CUL1, CUL9, CUX1, CXADR, CXCR4, CXXC5, CYB561, CYB5D2, CYB5R4, CYBA, CYC1, CYCS, CYP4V2, D2HGDH, DAB2IP, DAG1, DARS1, DBNDD1, DCAF1, DCAF13, DCBLD1, DDHD1, DDHD2, DDI2, DDIT4, DDIT4L, DDX41, DDX42, DDX47, DDX50, DDX59, DENND1A, DENND1B, DENND4B, DENR, DEPDC1B, DEPTOR, DET1, DGAT1, DHFR, DHODH, DHRS13, DHX15, DHX32, DHX37, DHX40, DIP2C, DIPK1A, DIPK2A, DIRAS1, DIXDC1, DLGAP1, DLX2, DLX4, DMTF1, DNAAF3, DNAJA4, DNAJB12, DNAJB2, DNAJC11, DNAJC17, DNAJC25, DNLZ, DOK1, DONSON, DOT1L, DPCD, DPEP2, DPP7, DPP8, DPYSL3, DRAM1, DRAP1, DRC8, DRC9, DSC2, DSG2, DST, DSTN, DSTYK, DTD1, DTWD2, DUS3L, DUSP1, DUSP10, DUSP14, DUSP3, DUSP5, DUSP8, DYM, DYNC1H1, DYNC1LI1, DYNC2I1, DYNLL1, DYRK1A, E2F3, E2F5, E2F6, E2F7, EDEM1, EDF1, EDN2, EED, EEF1A1, EEF1D, EEF2K, EEFSEC, EFCAB5, EFNA3, EGLN1, EGLN3, EGR4, EI24, EIF2AK3, EIF3D, EIF4A3, EIF4ENIF1, EIF4H, EIF5A, EIF6, ELAVL1, ELAVL3, ELF2, ELF3, ELK3, ELMO3, ELOA, ELOVL1, ELOVL3, ELOVL5, ELOVL6, EMC8, EMD, EME2, EMSY, ENDOD1, ENO2, ENOPH1, ENOSF1, EOGT, EPB41L1, EPCAM, EPOP, EPS8L2, ERBB3, ERC1, ERCC4, ERF, ERMP1, ERN1, ERO1A, ERRFI1, ESCO1, ESPL1, ESPN, ESRP1, ESRP2, ESYT2, ETV3, EVA1C, EXD2, EXD3, EXOC2, EXOC3, EXOC3L4, EXOSC5, EXOSC7, FAAP100, FAAP20, FABP5, FADS3, FADS6, FAF1, FAM110A, FAM110C, FAM133B, FAM162A, FAM168A, FAM168B, FAM216A, FAM222A, FAM227B, FAM234B, FAM241B, FAM47E, FANCC, FASN, FASTK, FASTKD4, FBL, FBXL14, FBXL16, FBXL17, FBXL20, FBXL6, FBXO15, FBXO31, FBXO36, FBXO41, FBXO42, FBXW4, FBXW5, FCHO2, FCHSD2, FCRLB, FEM1B, FEM1C, FEZ2, FGFBP3, FGFR1, FGG, FHAD1, FHIT, FIBCD1, FKBP2, FKBP9, FLCN, FLOT2, FMC1-LUC7L2, FN1, FNBP1L, FNDC3B, FNTB, FOSL1, FOSL2, FOXD2, FOXH1, FOXJ3, FOXK2, FOXN2, FOXO3, FOXRED2, FPGS, FRYL, FSCN1, FSCN2, FSTL3, FTH1, FUT8, FZD3, FZD6, FZD7, G3BP2, GAB1, GABARAPL2, GABRE, GADD45B, GADD45GIP1, GALM, GALNS, GALNT18, GAN, GAPDH, GAPVD1, GAS6, GATD3, GBE1, GBX2, GCNT1, GDF15, GEMIN8, GET4, GFER, GFPT1, GGA2, GGACT, GID4, GJA3, GLG1, GLIS2, GLTPD2, GMCL1, GNAI3, GNL3, GNPNAT1, GOLGA1, GOLGA3, GOLGA5, GOLGA7B, GOLGA8G, GOLM1, GORASP2, GPAT4, GPD2, GPHN, GPI, GPR132, GPR160, GPR37L1, GPR39, GPRC5A, GPRC5C, GPS2, GPT2, GPX4, GREB1L, GRID1, GRIN2C, GRPEL1, GRSF1, GRTP1, GSDMD, GSE1, GSPT1, GSTP1, GTF2A1, GTF2I, GTF2IRD2, GTF2IRD2B, GTF3A, GUCY2D, GUK1, GXYLT1, GZF1, H1-0, H2BC6, H3-3A, H3-3B, H4C16, H4C2, HAAO, HACD1, HACE1, HACL2, HAGH, HAGHL, HAPSTR1, HASPIN, HCFC1R1, HDAC4, HDDC3, HDIP1, HEBP2, HECTD1, HECTD3, HELZ, HEMK1, HERC3, HERC4, HES4, HEXA, HEYL, HHEX, HIF1AN, HILPDA, HINT3, HIPK3, HIVEP2, HK1, HK2, HLCS, HM13, HMCES, HMGA1, HMGA2, HMGCL, HMGN2, HMGXB3, HNF4G, HNRNPD, HNRNPF, HNRNPK, HNRNPL, HNRNPR, HNRNPU, HOMER1, HOOK2, HOXA4, HOXA7, HOXB9, HOXD8, HPCAL1, HPD, HPRT1, HS3ST5, HS3ST6, HSD11B2, HSP90AB1, HSPA13, HSPA9, HSPE1-MOB4, HSPG2, HUS1, IBA57, ICAM5, ICE1, ICOSLG, ID1, IDH3A, IFITM3, IFT140, IFT38, IFT70A, IGF1R, IGF2BP2, IGFBP2, IKBIP, IKZF2, IL10RA, IL1RAPL1, IL20RA, IL32, IMMT, IMP3, ING5, INKA1, INPP1, INSIG1, INSIG2, INSR, INTS1, INTS14, IPCEF1, IPO13, IPPK, IQCJ-SCHIP1, IQSEC1, IRF1, IRF2BP1, IRF2BP2, IRS2, ITFG2, ITGA5, ITGAV, ITGB1, ITGB5, ITSN2, IZUMO4, JADE1, JAG2, JAK2, JARID2, JMJD1C, JMJD8, JOSD1, JPH1, JUN, KANSL3, KAT6A, KAT6B, KATNIP, KAZALD1, KAZN, KBTBD2, KCMF1, KCNAB2, KCNE4, KCNIP2, KCNJ12, KCNJ5, KCNK3, KCNMA1, KCNN1, KCP, KCTD1, KCTD11, KCTD12, KCTD18, KCTD2, KDM1A, KDM2A, KDM3A, KDM4B, KDM4C, KDM5C, KDM6B, KDSR, KEAP1, KHDRBS1, KIAA1958, KIAA2013, KIF17, KIF21A, KIF23, KIF26A, KIF2A, KIF5B, KLC1, KLF10, KLF11, KLF13, KLF16, KLF4, KLF5, KLHL21, KLHL31, KLHL42, KLLN, KMT2A, KMT2D, KMT5B, KNSTRN, KPNA1, KPNA3, KPNA5, KRAS, KRCC1, KSR2, KXD1, L3HYPDH, LAG3, LAMP1, LARGE2, LARP1, LBHD1, LCORL, LDB1, LDHA, LDHD, LEO1, LETM1, LGMN, LHPP, LIAT1, LIF, LIMA1, LIMCH1, LIMD1, LIPT2, LLGL2, LMBR1, LMF1, LNPK, LONRF1, LOXL2, LPAR2, LPIN3, LRBA, LRCOL1, LRP12, LRP5, LRP6, LRRC14, LRRC37A, LRRC37A3, LRRC37B, LRRC47, LRRC56, LRRC58, LRRFIP1, LRRK1, LSM12, LSM14B, LTAP1, LTBP1, LTBP3, LTBR, LUC7L3, LURAP1L, LY6D, LYN, LYPD5, LYSET, LYSMD2, LYSMD3, LZTS2, MACROD1, MACROD2, MACROH2A2, MAD2L2, MADD, MAFB, MAFF, MAFG, MAFK, MAGEB17, MAGIX, MAGOHB, MALL, MALT1, MAML3, MAN1A2, MAN2C1, MANBA, MAP2K1, MAP3K1, MAP3K21, MAP3K4, MAP3K9, MAP4, MAP4K5, MAP6D1, MAPK12, MAPK13, MAPK15, MAPK6, MARCHF3, MARCHF6, MARCHF8, MATCAP1, MAX, MAZ, MB, MBD3, MBLAC1, MBOAT4, MBP, MCAT, MCIDAS, MCM4, MCOLN1, MCOLN3, MCRIP1, MCTP1, MCUB, MCUR1, MDH1, ME1, MEAK7, MED12L, MEF2D, MELTF, MEMO1, MEOX2, MESP1, MET, METAP1, METAP1D, METTL21A, METTL23, METTL25B, MEX3D, MFSD12, MFSD2A, MFSD8, MGAT5B, MIB2, MIDN, MIEF2, MIER1, MIF, MIGA1, MIMS1, MINDY2, MIPEP, MISP3, MKRN1, MKX, MLH3, MLST8, MMS19, MNMIP1, MNT, MNX1, MOB3A, MOB4, MOV10, MPC1, MPC2, MPHOSPH8, MPI, MRC2, MROH6, MRPL14, MRPL17, MRPL23, MRPL39, MRPL40, MRPL45, MRPL55, MRPS18A, MRPS23, MRPS26, MRRF, MSL1, MSL2, MST1R, MT1B, MTCH2, MTCL2, MTDH, MTERF3, MTFP1, MTFR1L, MTHFD1L, MTHFD2, MTHFS, MTLN, MTMR3, MTR, MTUS1, MUC1, MXI1, MXRA7, MYADM, MYBL1, MYCL, MYDGF, MYH10, MYL4, MYL6B, MYL9, MYO18A, MYO1B, MYO1D, MYO1E, MYT1L, MZF1, NAA35, NAALADL2, NADSYN1, NAGS, NAMPT, NANP, NARF, NAT10, NBAS, NBN, NBPF10, NCAN, NCBP3, NCF4, NCK1, NCKIPSD, NCOA2, NCOA5, NCOA7, NCOR2, NCR2, NDC1, NDRG1, NDUFAF3, NDUFAF6, NDUFC1, NDUFS7, NDUFV2, NEDD1, NEIL1, NEK6, NEK7, NELFB, NFATC1, NFE2L2, NFIA, NFIL3, NFIX, NFKB2, NIBAN2, NIPA2, NISCH, NKD1, NKIRAS1, NLE1, NMNAT1, NMU, NOC2L, NOCT, NOD1, NOG, NOL3, NOL4L, NOL7, NOP53, NPAS2, NPB, NPHP3, NPHP4, NPIPA1, NPM1, NPNT, NPRL2, NR3C1, NR4A1, NR4A2, NR4A3, NRARP, NREP, NRF1, NRTN, NSD2, NSD3, NSMAF, NSMCE4A, NT5C, NT5C2, NTNG2, NTSR1, NUAK1, NUDCD3, NUDT18, NUDT8, NUP58, NUTF2, NXN, NXPH3, OCEL1, OCSTAMP, ODAD1, ODF1, ODR4, OLA1, ONECUT3, OPA3, OPLAH, ORAI3, OSBPL10, OSCAR, OSMR, OSTM1, OTP, OXSM, OXSR1, P2RY2, P3H2, P3H3, P4HA1, P4HA2, P4HB, PABPC1, PACS1, PACSIN3, PADI1, PAFAH1B1, PAGR1, PAICS, PAIP1, PALD1, PAM, PANK1, PAQR5, PAQR7, PARD3B, PARD6B, PARK7, PARP12, PARP16, PARP8, PASK, PATJ, PATL1, PATZ1, PC, PCDH1, PCID2, PCMT1, PCNT, PCYT2, PDCD2L, PDCD6IP, PDE11A, PDE2A, PDE8A, PDF, PDGFB, PDIA3, PDIA6, PDIK1L, PDK1, PDK3, PDLIM1, PDPR, PDSS1, PDXK, PDXP, PEDS1-UBE2V1, PELO, PEMT, PEPD, PER2, PERP, PET117, PEX26, PFAS, PFKFB4, PFKL, PFKP, PFN1, PFN2, PFN3, PGAM1, PGD, PGK1, PGLS, PGM1, PGP, PGRMC2, PHAF1, PHC2, PHF10, PHF11, PHF13, PHF3, PHIP, PHLPP1, PHPT1, PHYKPL, PI4K2B, PIAS1, PIAS4, PICALM, PICK1, PIEZO1, PIGA, PIGH, PIGP, PIGW, PIK3AP1, PIK3C2A, PIK3R1, PIM1, PIM3, PINX1, PIP4K2B, PIP5KL1, PITPNB, PITPNC1, PITRM1, PIWIL4, PJVK, PKM, PKN1, PKP3, PLAGL1, PLBD2, PLD6, PLEC, PLEKHA1, PLEKHA2, PLIN2, PLK2, PLOD2, PLPP2, PLXNA3, PM20D2, PMP22, PMS1, PMS2, PNLIPRP2, PNOC, PNRC1, POFUT4, POGLUT3, POLG2, POLI, POLR2H, POLR2L, POLR3E, POLR3G, POLRMT, POM121, POM121C, POMK, POPDC1, POU2F1, PPAN, PPARGC1B, PPDPF, PPFIA1, PPFIA3, PPFIA4, PPIA, PPIC, PPID, PPM1H, PPM1L, PPP1CB, PPP1R13L, PPP1R14B, PPP1R21, PPP1R3B, PPP1R3E, PPP1R3G, PPP2R2C, PPP2R5B, PPP2R5E, PPP3CA, PPP4R2, PPP4R3A, PPP4R3B, PRDM11, PRDX2, PRDX4, PRELID2, PRELID3A, PRELID3B, PREP, PRICKLE3, PRKAA2, PRKAB2, PRKAG1, PRKAG2, PRKAR1B, PRKCA, PRKCE, PRKCZ, PRKD3, PRMT2IP, PRNP, PROB1, PROC, PRPSAP1, PRR36, PRR5-ARHGAP8, PRR7, PRSS12, PRSS38, PRSS53, PRTN3, PRXL2C, PSD, PSD4, PSMA1, PSMC4, PSMD6, PSME3, PSMG1, PSMG4, PSTPIP2, PTBP1, PTCH1, PTDSS2, PTGES3, PTGES3L, PTGFRN, PTGR3, PTK2, PTMA, PTP4A1, PTP4A2, PTPN18, PTPN2, PTPRB, PTPRE, PTPRF, PTPRG, PTPRJ, PTPRM, PTPRS, PTPRU, PTTG1IP, PTX3, PUM2, PUS7, PWWP2A, PXDC1, PXK, PYCR3, PYGL, QSOX1, QTGAL, R3HCC1L, RAB11FIP1, RAB11FIP2, RAB20, RAB21, RAB38, RAB3A, RAB6A, RABGGTA, RABL2B, RAC3, RAD23A, RAD23B, RAI1, RALA, RALBP1, RALGAPA2, RALGDS, RAP1GAP, RAP1GDS1, RAPGEF6, RARA, RASGRP1, RASGRP2, RASSF1, RAVER1, RB1CC1, RBAK-RBAKDN, RBBP6, RBFOX2, RBL1, RBM20, RBM33, RBM43, RBPJ, RBX1, RCBTB2, RCN1, RCOR1, RCOR2, RCOR3, RDH10, RDH11, RDH14, RECK, RECQL4, RELA, RELL2, RELT, RET, REV3L, REXO4, RGS10, RHBDD1, RHOB, RHPN1, RHPN2, RIF1, RILPL1, RIMKLA, RIMS2, RIN1, RIOK3, RLF, RMND1, RNASET2, RND3, RNF122, RNF126, RNF138, RNF145, RNF166, RNF181, RNF187, RNF19A, RNF2, RNF213, RNF217, RNF220, RNF223, RNF24, RNF38, RNF4, RNF6, RNF7, RNH1, RNPEP, RNPEPL1, ROMO1, ROR2, RPAP1, RPE, RPF2, RPL35, RPL36, RPL8, RPLP2, RPN1, RPP25, RPS21, RPS6, RPS6KA4, RPS6KL1, RPTOR, RRAGA, RRAGD, RRBP1, RREB1, RRP15, RSAD1, RSBN1, RSRC2, RTL8A, RTN4RL1, RTP5, RTTN, RUNDC3B, RUNX1, RUNX3, RUSF1, RUVBL2, S100A10, SACK1D, SAMD11, SAMTOR, SAP30, SARDH, SART1, SAV1, SBF2, SBNO1, SCAF11, SCAND1, SCAP, SCARB1, SCARF1, SCARF2, SCD, SCD5, SCN4B, SDC1, SEC23IP, SEC24A, SEC61A2, SEC61G, SECTM1, SEH1L, SEMA4B, SEMA4C, SEMA4F, SEMA4G, SENP6, SENP8, SEPHS2, SEPTIN10, SEPTIN7, SEPTIN9, SERBP1, SERGEF, SERINC5, SERPINB6, SERTAD1, SERTAD2, SETD1A, SETD6, SFXN1, SGF29, SGPP2, SGSM2, SGTB, SH2B2, SH2D4A, SH2D4B, SH3BGRL2, SH3GL1, SH3GL3, SHANK2, SHARPIN, SHFL, SIAH2, SIK2, SINHCAF, SIX4, SKIC8, SKIDA1, SLBP, SLC15A4, SLC16A1, SLC16A14, SLC16A3, SLC16A9, SLC17A9, SLC1A1, SLC22A31, SLC25A1, SLC25A10, SLC25A13, SLC25A15, SLC25A22, SLC25A23, SLC25A26, SLC25A28, SLC25A29, SLC25A36, SLC25A51, SLC26A11, SLC28A1, SLC28A3, SLC2A1, SLC2A13, SLC2A3, SLC30A1, SLC31A1, SLC33A2, SLC35A5, SLC35B2, SLC35E1, SLC35E3, SLC35F5, SLC37A2, SLC38A2, SLC39A14, SLC39A3, SLC39A4, SLC39A6, SLC41A1, SLC45A1, SLC45A3, SLC4A7, SLC6A19, SLC6A3, SLC6A6, SLC6A8, SLC6A9, SLC75A1, SLC7A5, SLC8A3, SLC9A5, SLCO1B3, SLCO4A1, SMAD1, SMAD3, SMAD7, SMAD9, SMAGP, SMAP1, SMAP2, SMARCC1, SMARCD2, SMCR8, SMG5, SMG8, SMG9, SMIM1, SMPD4, SMPDL3A, SMS, SMTNL2, SMYD2, SMYD3, SNAPC3, SNAPIN, SNRPE, SNTB1, SNX10, SNX14, SNX2, SNX25, SNX3, SNX31, SNX32, SNX33, SOCS1, SOCS3, SORBS3, SOS1, SOWAHD, SOX1, SOX12, SP3, SPAG1, SPAG4, SPAST, SPATC1L, SPATS2, SPCS1, SPECC1, SPG21, SPG7, SPHK1, SPHK2, SPINT2, SPIRE1, SPIRE2, SPMIP1, SPOPL, SPP2, SPPL2A, SPRED1, SPRY1, SPRYD7, SPSB2, SPTBN1, SPTLC2, SPTY2D1, SRCAP, SRD5A3, SREBF1, SREK1, SRI, SRPRB, SRRM1, SRSF3, SRSF4, SRSF6, SSBP2, SSBP4, SSH1, SSR3, SSX2IP, ST3GAL1, ST3GAL2, ST8SIA6, STAMBPL1, STAT1, STAU2, STBD1, STC2, STK25, STK32C, STKLD1, STPG4, STRADB, STX11, STX16, STXBP3, SUCLG2, SUGT1, SULF1, SUN1, SURF6, SVIL, SYCP2L, SYDE1, SYDE2, SYNCRIP, SYT17, SYT5, SYT7, TAC4, TACC2, TACC3, TADA1, TAF15, TANC2, TATDN2, TBC1D12, TBC1D13, TBC1D22A, TBC1D24, TBC1D4, TBCD, TBCEL, TBK1, TBL2, TBX1, TBX3, TBXAS1, TCF25, TCF3, TCF7L1, TCFL5, TCP11L2, TDRD6, TEC, TENM2, TENT4A, TENT5A, TERT, TES, TET2, TEX44, TFAP2A, TFAP2C, TFAP2E, TFAP4, TFCP2L1, TFG, TFRC, TGFBR3L, TGIF1, THAP8, THOC1, THOC7, THRB, THUMPD3, TICAM1, TICRR, TIGAR, TIGD5, TIMCC, TIMM22, TJP1, TLCD3A, TLE1, TLK1, TM2D3, TM9SF2, TMA16, TMC8, TMCC1, TMCO1, TMED3, TMED7-TICAM2, TMEFF1, TMEM141, TMEM144, TMEM145, TMEM165, TMEM170A, TMEM179B, TMEM18, TMEM181, TMEM184A, TMEM200B, TMEM214, TMEM242, TMEM248, TMEM250, TMEM263, TMEM39A, TMEM41A, TMEM45A, TMEM50B, TMEM64, TMEM65, TMEM9, TMEM92, TMOD3, TMSB10, TMTC2, TNFAIP3, TNFRSF10D, TNIP1, TNNT1, TNS2, TOB1, TOB2, TOMM20, TOMM40, TONSL, TP53I3, TP53INP2, TPBGL, TPD52, TPGS1, TPGS2, TPI1, TRA2B, TRAF3, TRAM1, TRAM2, TRAP1, TRAPPC10, TRAPPC5, TRERF1, TRIB1, TRIB3, TRIL, TRIM33, TRIM36, TRIM37, TRIM47, TRIM55, TRIM56, TRIM65, TRIM7, TRIM8, TRIO, TRIOBP, TRIP6, TRIT1, TRMT2A, TRMU, TRPM2, TRPT1, TSC22D3, TSKU, TSPAN15, TSPAN16, TSPAN2, TSR1, TSTD2, TTLL12, TUBA1B, TUBB3, TUBB4A, TUBB4B, TUBB6, TUBGCP2, TULP3, TXLNA, TXNDC11, TXNDC15, TXNL4A, TYMP, TYSND1, U2AF1, UAP1, UBA5, UBASH3A, UBE2D2, UBE2J1, UBE2N, UBE2Q1, UBE2R2, UBE2V1, UBE2V2, UBE3A, UBE3C, UBN1, UBQLN1, UBR5, UFL1, UFSP2, UGT8, UHRF1, UHRF2, UIMC1, ULK3, UNC119B, UNC13A, UNC13B, UNC93B1, UQCC4, USE1, USO1, USP22, USP25, USP28, USP3, USP31, USP32, USP34, USP36, USP43, USP48, UTP18, UVSSA, VAPA, VAPB, VCF2, VDAC1, VDAC2, VEGFA, VEGFB, VGF, VGLL4, VMA22, VPS13C, VPS13D, VPS28, VPS36, VPS37C, VPS53, VWA1, VWA5B2, WASF2, WASHC2C, WASHC4, WBP4, WDFY3, WDR18, WDR26, WDR36, WDR45B, WDR54, WDR82, WDR89, WDR90, WDR93, WEE1, WFDC3, WIPF3, WNT10A, WRNIP1, WSB1, WTAP, XNDC1N, XPNPEP1, XPNPEP3, XPO6, XPOT, XRRA1, XXYLT1, XYLB, XYLT1, YBEY, YDJC, YEATS2, YES1, YIPF2, YPEL2, YTHDF2, YWHAG, YWHAH, YWHAZ, YY1, YY1AP1, ZBED8L, ZBTB1, ZBTB10, ZBTB18, ZBTB2, ZBTB21, ZBTB24, ZBTB35, ZBTB44, ZBTB45, ZBTB7A, ZBTB7C, ZC3H10, ZC3H15, ZC3H6, ZC3HAV1L, ZCCHC3, ZCWPW2, ZDHHC1, ZDHHC14, ZDHHC5, ZDHHC6, ZFAND2A, ZFAND3, ZFAT, ZFHX3, ZFP36, ZFP36L1, ZFP62, ZFP64, ZFPM1, ZFTRAF1, ZFYVE28, ZFYVE9, ZIC2, ZKSCAN2, ZMPSTE24, ZMYM2, ZNF114, ZNF12, ZNF160, ZNF18, ZNF19, ZNF215, ZNF23, ZNF25, ZNF263, ZNF276, ZNF280B, ZNF280D, ZNF292, ZNF318, ZNF335, ZNF337, ZNF37A, ZNF395, ZNF398, ZNF410, ZNF414, ZNF425, ZNF441, ZNF469, ZNF48, ZNF487, ZNF500, ZNF544, ZNF555, ZNF558, ZNF562, ZNF580, ZNF589, ZNF596, ZNF598, ZNF623, ZNF638, ZNF652, ZNF653, ZNF692, ZNF696, ZNF7, ZNF706, ZNF740, ZNF770, ZNF771, ZNF777, ZNF778, ZNF789, ZNF821, ZNF862, ZNHIT1, ZNRD2, ZSCAN22, ZSWIM7, ZZZ3
